Paper: PMC7479484
Source: Rummagene, which extracts columns of genes from supplementary tables. Genes are given as human symbols even where the study used another organism, and not in the table's order.

Column: 8825997.f2.xlsx-10_gene_TEMIER_p_VALUE-Unnamed_0
Caption: Supplementary Table 1: relationship between 10 hub gene expression and immune infiltration level in PDAC  Click here for additional data file
Genes (10): BGN, COL11A1, COL12A1, COL5A2, COL6A3, FBN1, POSTN, SPARC, THBS2, VCAN
